Paper: PMC7847652
Source: Rummagene, which extracts columns of genes from supplementary tables. Genes are given as human symbols even where the study used another organism, and not in the table's order.

Column: jcav12p1499.nxml--Sense_gene
Caption: of target mRNAs, and even exert bidirectional function on opposite genes in cytoplasm (Fig. **1**)  List of typical regulation modes between AS-lncRNAs and sense genes in variant cancer typesKRT7MUC5BMACC1LIN28BEGFRFAM83ALEF1ZFPM2PXNZEB1FOXP4SATB2EZR
Genes (13): EGFR, EZR, FOXP4, KRT7, LEF1, LIN28B, MACC1, MUC5B, PXN, SACK1A, SATB2, ZEB1, ZFPM2
